Gene lists read by software from the paper's tables and supplementary files (Rummagene). Names were converted to human gene symbols, whatever the organism studied; row order is not kept.

Genes (9): IFNGR2, C5orf34, YAP1, NFATC4, DNAJB6, ARHGAP40, HAPLN3, STAT1, RDH12
Column: 41598_2021_Article_99836.nxml--Gene_Symbol; 41598_2021_Article_99836.nxml--Gene_symbol
Caption: into hypermethylation and hypomethylation statuses based on the best cut-off value (Table 3). Table **4**  Distribution of DNA methylation at CpG sites between GDM group and control grouphyper-ARHGAP40HAPLN3NFATC4C5orf34IFNGR2RDH12YAP1DNAJB6STAT1

Genes (26): NFATC4, DNAJB6, NAGA, STAT1, IL10, SEPTIN11, ZAR1, COPS8, CCDC124, HAPLN3, DDR1, NDUFC1, HAAO, C5orf34, GCK, PPARG, MDM2, IFNGR2, RDH12, IL6, ARHGAP40, PIK3R5, IL7, EIF2AK2, RHOG, YAP1
Column: 41598_2021_99836_MOESM2_ESM.docx-0-Supplementary_Table_S1_The_basic_information_of_the_sequenced_fragments_2
Caption: Supplementary Information 2

Genes (25): NFATC4, DNAJB6, RHOG, ZAR1, PIK3R5, MDM2, DDR1, IL7, YAP1, EIF2AK2, GCK, IFNGR2, ARHGAP40, HAPLN3, HAAO, IL10, SEPTIN11, NDUFC1, PPARG, COPS8, STAT1, C5orf34, NAGA, RDH12, IL6
Column: 41598_2021_99836_MOESM2_ESM.docx-2-Supplementary_Table_S3_Source_of_candidate_CpG_sites_2
Caption: Supplementary Information 2

Genes (10): NFATC4, DNAJB6, ARHGAP40, STAT1, HAPLN3, YAP1, IFNGR2, RDH12, NAGA, C5orf34
Column: 41598_2021_99836_MOESM2_ESM.docx-4-Supplementary_Table_S5_A_brief_introduction_to_the_function_of_the_genes_where_those_differential_CpG_sites_are_located
Caption: Supplementary Information 2

Paper: PMC8516930
